Paper: PMC10257287
Source: Rummagene, which extracts columns of genes from supplementary tables. Genes are given as human symbols even where the study used another organism, and not in the table's order.

Column: 13148_2023_1501_MOESM1_ESM.docx-2-Gene
Caption: common single nucleotide polymorphisms (SNPs) located in the position of the CpG probe or **1**  Additional file 1. Supplementary File
Genes (15): NFE2L2, RPTOR, EIF2AK2, SPNS1, DLC1, CCR2, GAPDH, NBR1, RHEB, FOXO1, PRKCQ, TBK1, ITPR1, PELP1, ATIC
